Paper: PMC10563230
Source: Rummagene, which extracts columns of genes from supplementary tables. Genes are given as human symbols even where the study used another organism, and not in the table's order.

Column: 12885_2023_11467_MOESM1_ESM.docx-0-Proteins
Caption: Supplementary Material 1
Genes (8): AK2 PCNA PPA1 PRDX3 PRDX4 SET SRPRB TACO1

Column: 12885_2023_Article_11467.nxml--Gene_name
Caption: with Curcusone C in PC-3 cells using activity-based protein profiling. The probe (final concentration **2**)  Top 10 protein information between 25 and 35 kDaPCBP2TACO1AK2PRDX3SETPRDX4SRPRBNME1-NME2PCNAPPA1
Genes (10): AK2 NME1-NME2 PCBP2 PCNA PPA1 PRDX3 PRDX4 SET SRPRB TACO1
